Gene lists read by software from the paper's tables and supplementary files (Rummagene). Names were converted to human gene symbols, whatever the organism studied; row order is not kept.

Genes (20): AARS1, ABCC9, BRSK2, DAAM1, DALRD3, DMBT1, DROSHA, FAM3C, FAM78B, LYST, MEGF11, ORC1, PDCL2, PTGS1, SLC35D1, SLC35D2, SNX5, SOX6, SRMS, TCFL5
Column: pone.0134310.s011.csv--host_gene
Caption: energy for all miRNAs in each species that could be aligned is given in **S3 Table**  Orthologs and sequences of all conserved miRNA in each species found using the Ensembl conservation analysis.(CSV)  Click here for additional data file

Paper: PMC4517789
